Gene lists read by software from the paper's tables and supplementary files (Rummagene). Names were converted to human gene symbols, whatever the organism studied; row order is not kept.

Genes (19): MSRA, H6PD, CPE, REPIN1, GLIS3, BCO1, CRP, PLAAT2, FSD2, CAVIN1, GRB14, LEP, TAS2R38, NMUR2, SERPINA12, EXT2, TFAP2B, ANGPTL2, MTCH2
Column: pone.0164443.s004.docx-0-Gene
Caption: SNP group#3. A detailed description of these genes and polymorphisms can be found in **S3 Table**  SNP group#3 description.(DOCX)  Click here for additional data file

Genes (30): FTO, SEC16B, MTCH2, LRP1B, RPL27A, NUDT3, TMEM18, FANCL, MAP2K5, SH2B1, GNPDA2, FAIM2, SLC39A8, NRXN3, QPCTL, ZNF608, KCTD15, MTIF3, NEGR1, BDNF, CADM2, PTBP2, PRKD1, MC4R, LINGO2, TFAP2B, TNNI3K, GPRC5B, ETV5, TMEM160
Column: pone.0164443.s002.docx-0-Gene_s
Caption: SNPs significant at GWAS levels (i.e. p-value < 5x10-8) were retained for the analysis. **S1**  SNP group#1 description.(DOCX)  Click here for additional data file

Genes (55): ETS2, KCNK3, HSD17B12, UBE2E3, FPGT-TNNI3K, AGBL4, GRP, TFAP2B, CLIP1, SEC16B, RASA2, CBLN1, GBE1, ZC3H4, FHIT, HHIP, HIF1AN, TLR4, EHBP1, LMX1B, NRXN3, HNF4G, GRID1, ZFP64, TMEM18, CADM1, MC4R, NAV1, ERBB4, FIGN, NLRC3, RARB, PTBP2, STXBP6, NEGR1, ASB4, CCDC171, PRKN, PRKD1, TCF7L2, CADM2, RPTOR, SLC39A8, OLFM4, ELAVL4, GALNT10, LINGO2, BDNF, FTO, ZBTB10, TAL1, KCTD15, RALYL, LRP1B, RABEP1
Column: pone.0164443.s003.docx-0-Gene_s
Caption: at GWAS levels (i.e. p-value < 5x10-8) were retained for the analysis. S1 and **S2**  SNP group#2 description.(DOCX)  Click here for additional data file

Paper: PMC5082801
